Paper: PMC5840266 (part 3 of 4)
Source: Rummagene, which extracts columns of genes from supplementary tables. Genes are given as human symbols even where the study used another organism, and not in the table's order.

Column: 41598_2018_22384_MOESM10_ESM.xlsx-Significant_UBE3A_interactome-Unnamed_25
Caption: linked to autism spectrum disorders76. UBE3A plays a role in dendritic arborization and synapse maturation77–7**9**  Dataset 9
Genes (44): ACOT7 AHNAK AIMP2 BCCIP CARHSP1 CLTA CLTC CLU CTBP2 DDX18 DDX42 DEK DLAT DNMT1 DSTN ETF1 GART GNE HACD3 HAT1 KHDRBS1 LIN28A MRPL9 NOP58 NSUN2 OLA1 PABPN1 PSMC1 PYM1 RPL22 SAE1 SERBP1 SF3B3 SUMO1 SYNCRIP TARDBP UBA2 UBE3A UBR5 UBTF VAPA WARS1 WDR5 YTHDF2

Column: 41598_2018_22384_MOESM14_ESM.xlsx-Changed_in_both_directions-Gene_names
Caption: regulate proteasomal degradation of specific interactors, we induced acute proteasome dysfunction with the potent MG-**13**  Dataset 13
Genes (855): AASDHPPT AATF ABI2 ACAD8 ACADVL ACIN1 ACO2 ACTN4 ACTR3 ADA ADI1 ADNP ADSL AGFG1 AGO2 AGRN AHCY AIMP1 AIMP2 AK2 AK3 AKAP12 AKR7A2 AKT1S1 ALDH16A1 ALDH3A2 ALDH7A1 ALDH9A1 ALDOC ALPL ALYREF ANAPC7 ANKFY1 ANKZF1 ANLN ANP32A ANP32B ANXA11 ANXA6 AP2B1 AP3D1 APEX1 APOBEC3C APOE ARFIP1 ARHGAP1 ARHGEF7 ARID1A ARID2 ARID3B ARMC1 ASH2L ASMTL ASNS ATAD3A ATP1B1 ATP1B3 ATP2A2 ATP5F1D ATP5PD ATP6V1A ATP6V1C1 ATP6V1H ATXN10 AURKA BABAM1 BABAM2 BAG2 BAG3 BANF1 BAX BCAP31 BDH2 BID BLMH BLVRB BMS1 BOP1 BPI BPTF BRD3 BRK1 BSG BUB1B BYSL C5orf22 CAD CALB1 CALU CANX CAPG CAPN1 CAPZA2 CARHSP1 CASP3 CBL CBS CBX1 CCAR1 CCAR2 CCDC25 CCNB1 CCS CD2AP CD2BP2 CD9 CDC123 CDC20 CDC5L CDK5 CDK5RAP3 CDKN2AIP CDV3 CECR2 CENPH CENPK CEP350 CERT1 CHCHD3 CHD4 CHERP CIP2A CKAP4 CKB CKS1B CLTA CLU CNOT10 CNOT7 CNPY3 COL18A1 COL26A1 COL4A1 COPB2 COPG1 COPS2 COX7A2 COX7A2L COXFA4 CPSF6 CRABP1 CROCC CRYZ CS CSNK1A1 CSNK2A2 CSTF2 CSTF2T CTBP2 CTH CTPS1 CTPS2 CTR9 CTSD CUL4B CWC27 CWF19L1 CYB5B CYB5R2 CYB5R3 CYC1 CYRIB DAP3 DAZAP1 DBN1 DBNL DBT DCAF7 DCPS DDI2 DDX19B DDX27 DDX46 DDX6 DERA DFFA DHPS DHTKD1 DHX16 DKC1 DLG1 DLST DNAJA1 DNAJB1 DNAJB11 DNAJB6 DNAJC10 DNAJC7 DNM1L DNMT3A DPF2 DPPA4 DPYSL5 DRG2 DSP DTD1 DUT DYNC1H1 EBNA1BP2 EEF1B2 EIF1AD EIF2B1 EIF2B2 EIF3H EIF3K EIF3L EIF4H EIF5 EIF6 ELAC2 ELP3 EMC1 EPB41L5 EPN1 ERH ERLIN2 ESD ESF1 EXOC4 EXOC5 EXOC7 EXOSC10 EXOSC3 EXOSC5 EXTL2 FABP3 FABP5 FAH FAHD1 FAHD2A FANCD2 FAU FBLN1 FDFT1 FEN1 FERMT2 FGF2 FIP1L1 FIS1 FKBP5 FLNB FLNC FLOT1 FLOT2 FN1 FNBP1L FNTA FSD1 FSTL1 FTH1 FUBP1 FUBP3 FUS FXR1 FXR2 G3BP1 G3BP2 GABARAPL2 GALE GALK1 GANAB GAR1 GART GATAD2A GATAD2B GCA GCLM GCSH GDI2 GEMIN5 GFPT2 GFUS GGCT GID8 GINS3 GLA GLO1 GMPS GNAI3 GNAS GNB1 GNL2 GNL3 GNPNAT1 GNS GOLPH3 GPD2 GPKOW GPN1 GPX1 GPX4 GSKIP GSR GSS GSTZ1 GTF2I GTPBP1 GYG1 GYG2 H3C15 H4C1 HACD3 HACL1 HARS1 HAT1 HCFC1 HDAC1 HDGFL2 HDHD2 HK1 HK2 HMBS HMGB3 HMGN1 HMOX1 HMOX2 HNRNPF HNRNPH2 HNRNPK HNRNPL HNRNPR HNRNPU HNRNPUL1 HS1BP3 HSD17B4 HSP90AA1 HSP90B1 HSPA13 HSPA1A HSPA2 HSPA4 HSPA5 HSPA8 HSPB1 HSPD1 HSPG2 HSPH1 HTRA1 HYPK IGF2R IGFBP2 ILF3 IMPA2 INTS3 IQGAP2 ISOC1 ISOC2 ITGA6 ITM2C ITPK1 IVNS1ABP JPT1 JUP KDM1A KDM3B KHDRBS3 KHSRP KIF1A KIF21A KIF2A KIFBP KPNA6 KPNB1 KYAT1 LAMA1 LAMB1 LAMC1 LAMP1 LAMTOR1 LAMTOR2 LAMTOR5 LANCL1 LARP4 LASP1 LGALS1 LHPP LIG3 LIMA1 LIN28A LLGL1 LMNA LRRC59 LRWD1 LSM14A LSM14B LSM5 LSM6 LUC7L2 LYN LYPLA2 MACROH2A2 MAGED1 MAGI1 MAK16 MAN2A1 MAP1B MAP2K6 MAPK14 MATR3 MCM3 MCM4 MDH1 METAP1 METTL1 MFGE8 MKI67 MLLT11 MORF4L1 MPHOSPH10 MPI MRE11 MRFAP1 MRPL14 MRPL23 MRPL28 MRPL41 MRPS16 MRPS18B MRPS23 MRPS25 MRPS35 MRPS5 MRPS9 MSH2 MSH6 MTA2 MTAP MTCH1 MTCH2 MTHFD2 MTPN MVD MYL6 MYL6B NAA25 NAA50 NAGLU NANS NAPA NAPRT NAXE NCBP1 NCBP2 NCDN NCLN NCSTN NDRG3 NDUFA12 NDUFA5 NDUFB10 NDUFS4 NDUFV1 NES NFYC NHP2 NID1 NIF3L1 NIFK NIP7 NIPBL NLE1 NLRP2 NME4 NOB1 NOC4L NOL11 NOL9 NOLC1 NOP10 NOP16 NPC2 NRBP1 NRDC NSFL1C NT5C2 NT5DC1 NUCKS1 NUCLEOLIN NUDCD1 NUDT21 NUMA1 NUP153 NUP35 NUP43 NUP50 NXF1 NXN ORC2 OSBPL1A PA2G4 PAFAH1B2 PAICS PAIP1 PAK1 PANK4 PARK7 PARN PBRM1 PCBP2 PCCB PCYOX1 PCYT1A PDCD4 PDCD5 PDHX PDK3 PDLIM1 PELO PES1 PFAS PFKP PGK1 PGM2 PGM3 PHB1 PHB2 PIK3C2A PIN1 PIN4 PIR PITPNB PLCB3 PLD3 PLEC PLK1 PLOD2 PLS3 PLTP PMEL PMS1 PMVK PNP PNPT1 PODXL POGLUT3 POGZ POLD2 POLDIP3 POLE3 POLR2B POLR2C POLR3G POP1 POR POU5F1 PPIE PPIF PPM1B PPM1G PPP1CC PPP1R10 PPP3CA PPP4R2 PPP6R2 PPWD1 PRCP PRDX2 PRDX3 PRDX4 PRIM1 PRKAR1A PRKCI PRPF31 PRPF38A PRPSAP2 PRRC1 PRXL2A PRXL2B PSIP1 PSMA1 PSMA2 PSMA3 PSMA4 PSMA5 PSMA6 PSMA7 PSMB2 PSMB3 PSMB4 PSMB5 PSMB6 PSMB7 PSMC3 PSMC4 PSMC5 PSMD1 PSMD10 PSMD11 PSMD13 PSMD14 PSMD3 PSMD6 PSMD7 PSME4 PSMG1 PSPC1 PSPH PTBP1 PTBP2 PTBP3 PTGR2 PTMA PTPN11 PTPN12 PTRH2 PUDP PUF60 PUS7 PYCARD PYCR2 PYGB PYGL QDPR QTRT2 RAB1B RAB2A RAB3GAP1 RAB3GAP2 RAB8B RAD21 RAD50 RAE1 RANBP1 RANBP3 RBBP5 RBM10 RBM25 RBM3 RBP1 RBPMS2 RCC2 RCN1 RCOR1 RCOR2 RDH11 RELCH REXO2 RFC2 RIDA RIF1 RNASEH2A RNF181 RNH1 RNPEP RNPS1 RPA2 RPAP3 RPL14 RPL17 RPL18 RPL19 RPL23 RPL26 RPL27 RPL27A RPL29 RPL30 RPL6 RPL7A RPLP2 RPN1 RPN2 RPS18 RPS19 RPS27 RPS27A RPS5 RPS6 RPS8 RPS9 RRBP1 RRM2 RRM2B RRS1 RTF2 RTN3 S100A13 SAAL1 SAFB SALL2 SAP30BP SART1 SCP2 SDCBP SDHA SEC13 SEC22B SEC23A SEC23IP SELENBP1 SELENOF SERBP1 SERPINB6 SERPINH1 SF3A3 SF3B2 SF3B5 SFRP1 SFRP2 SFXN1 SGTA SH3BGRL SHMT1 SIN3A SLC1A5 SLC25A4 SLC3A2 SLTM SMAP1 SMARCB1 SMARCD1 SMC2 SMC3 SMNDC1 SNRNP70 SNRPA SNRPB2 SNRPC SNRPD1 SNRPD3 SNTB2 SNX27 SNX3 SNX6 SON SORD SPART SPIN1 SQSTM1 SRI SRM SRP14 SRRM2 SRSF2 SRSF5 SSRP1 SSU72 STAU2 STOML2 STRBP STXBP3 SUCLG1 SUGP2 SUMO1 SUPT5H SYMPK TACC3 TAF10 TAGLN TAGLN2 TATDN1 TBC1D15 TEX10 TF TFAM TFIP11 THOC3 THY1 THYN1 TIA1 TIMM13 TIMM8A TJP1 TK1 TM9SF4 TMA7 TMED10 TMED9 TMPO TOMM22 TOMM34 TPP1 TPR TPX2 TRIM25 TRIM71 TRIOBP TRMT1 TRNT1 TSFM TSLIG3A TTC1 TTC38 TTN TUBB3 TUBB8 TXNDC17 TXNDC9 TXNL1 TXNRD1 TYMS UBA2 UBA3 UBAP2 UBE2C UBE2K UBE3A UBE4A UBE4B UBL5 UBQLN1 UBQLN4 UBR1 UBR2 UBR4 UBXN7 UCHL3 UFD1 UGDH UMPS UNC45A UQCRQ USO1 USP24 USP28 USP47 USP48 UTP18 UTP3 VAC14 VBP1 VCP VIM VPS26A VPS35 VPS45 VPS4B VTA1 WBP2 WDR26 WDR54 WTAP XPO1 XRCC1 XRCC4 XRN2 XTBD1 YARS2 YBX1 YJU2 YKT6 YTHDC2 YWHAB YWHAQ ZC3H15 ZC3H6 ZCCHC8 ZFAND5 ZMYM2 ZMYM3 ZMYND8 ZNF207 ZNF281 ZNF326 ZNF532

Column: 41598_2018_22384_MOESM14_ESM.xlsx-Up-regulated-Gene_names
Caption: regulate proteasomal degradation of specific interactors, we induced acute proteasome dysfunction with the potent MG-**13**  Dataset 13
Genes (331): ACADVL ACO2 ADI1 AGRN AKAP12 AKT1S1 ANKFY1 ANLN ANXA6 AP2B1 AP3D1 APOE ASH2L ASNS ATP1B1 ATP2A2 ATP6V1H ATXN10 AURKA BABAM1 BAG2 BAG3 BCAP31 BLMH BLVRB BPI BUB1B CALU CANX CBX1 CCNB1 CD9 CDC123 CDC20 CDK5 CENPH CEP350 CERT1 CHCHD3 CHD4 CIP2A CKAP4 CKS1B CLU CNOT10 COL18A1 COL26A1 COL4A1 COPB2 COPG1 COPS2 CRABP1 CSNK2A2 CTH CTSD CUL4B CYB5B CYB5R3 CYC1 DHX16 DKC1 DLG1 DNAJA1 DNAJB1 DNAJB11 DNAJC10 DNAJC7 DPYSL5 DYNC1H1 EIF1AD EIF3H EIF3L EIF5 ELP3 EMC1 EPB41L5 ERLIN2 EXOC4 EXOC5 EXOC7 EXTL2 FAH FANCD2 FDFT1 FERMT2 FGF2 FLNC FLOT1 FLOT2 FN1 FNTA FTH1 FUS FXR1 FXR2 G3BP1 G3BP2 GABARAPL2 GANAB GCLM GLA GNAI3 GNAS GNL2 GPN1 GSR GSS H3C15 H4C1 HACD3 HACL1 HARS1 HAT1 HMOX1 HMOX2 HS1BP3 HSP90AA1 HSP90B1 HSPA13 HSPA1A HSPA5 HSPA8 HSPB1 HSPD1 HSPG2 HSPH1 HTRA1 IGF2R ITM2C ITPK1 KIF1A KIF21A KIF2A KIFBP KPNA6 LAMA1 LAMB1 LAMC1 LAMP1 LARP4 LHPP LIG3 LLGL1 LMNA LRRC59 LSM6 LUC7L2 LYN MAGED1 MAN2A1 MAP1B MFGE8 MLLT11 MPHOSPH10 MRPL14 MRPL28 MRPS23 MRPS35 MTCH1 MTHFD2 NAA25 NAA50 NCBP2 NCDN NCLN NCSTN NDUFB10 NDUFS4 NDUFV1 NES NID1 NIPBL NLRP2 NME4 NRBP1 NRDC NSFL1C NT5C2 NUCKS1 NUP43 PCYOX1 PCYT1A PDHX PELO PES1 PHB1 PHB2 PIR PLD3 PLK1 PLS3 PLTP PMS1 PMVK POGLUT3 POLR2B POLR2C POLR3G POR PPP1R10 PPP6R2 PPWD1 PRCP PRDX3 PRDX4 PRKAR1A PRKCI PRPF38A PSMA1 PSMA2 PSMA3 PSMA4 PSMA5 PSMA6 PSMA7 PSMB2 PSMB3 PSMB4 PSMB5 PSMB6 PSMB7 PSMC3 PSMC4 PSMC5 PSMD1 PSMD10 PSMD11 PSMD13 PSMD14 PSMD3 PSMD6 PSMD7 PSME4 PSPH PUDP RAB1B RAB2A RAB3GAP1 RAB3GAP2 RAB8B RBM3 RCN1 RDH11 RELCH RIDA RNF181 RPAP3 RPL14 RPL17 RPL18 RPL19 RPL26 RPL27 RPL6 RPL7A RPN1 RPN2 RPS18 RPS27 RPS27A RPS6 RPS8 RPS9 RRM2 RTF2 RTN3 SDCBP SEC22B SELENBP1 SERPINH1 SLC1A5 SLC3A2 SMARCD1 SNRPA SNRPD1 SNRPD3 SNTB2 SNX27 SNX3 SPART SQSTM1 STAU2 STOML2 STXBP3 SUMO1 SUPT5H TACC3 TAGLN TBC1D15 TF TFAM TK1 TM9SF4 TMA7 TMED10 TPP1 TPX2 TRIOBP TSFM TTC1 TUBB3 TXNDC9 TXNL1 TXNRD1 TYMS UBE2C UBE4A UBE4B UBL5 UBQLN1 UBR1 UBR2 UBR4 UFD1 UNC45A UQCRQ USP47 VCP VIM VPS26A VPS35 VPS45 VPS4B WBP2 WDR26 WDR54 XPO1 YKT6 ZC3H6 ZFAND5 ZNF532

Column: 41598_2018_22384_MOESM14_ESM.xlsx-Down-regulated-Gene_names
Caption: regulate proteasomal degradation of specific interactors, we induced acute proteasome dysfunction with the potent MG-**13**  Dataset 13
Genes (524): AASDHPPT AATF ABI2 ACAD8 ACIN1 ACTN4 ACTR3 ADA ADNP ADSL AGFG1 AGO2 AHCY AIMP1 AIMP2 AK2 AK3 AKR7A2 ALDH16A1 ALDH3A2 ALDH7A1 ALDH9A1 ALDOC ALPL ALYREF ANAPC7 ANKZF1 ANP32A ANP32B ANXA11 APEX1 APOBEC3C ARFIP1 ARHGAP1 ARHGEF7 ARID1A ARID2 ARID3B ARMC1 ASMTL ATAD3A ATP1B3 ATP5F1D ATP5PD ATP6V1A ATP6V1C1 BABAM2 BANF1 BAX BDH2 BID BMS1 BOP1 BPTF BRD3 BRK1 BSG BYSL C5orf22 CAD CALB1 CAPG CAPN1 CAPZA2 CARHSP1 CASP3 CBL CBS CCAR1 CCAR2 CCDC25 CCS CD2AP CD2BP2 CDC5L CDK5RAP3 CDKN2AIP CDV3 CECR2 CENPK CHERP CKB CLTA CNOT7 CNPY3 COX7A2 COX7A2L COXFA4 CPSF6 CROCC CRYZ CS CSNK1A1 CSTF2 CSTF2T CTBP2 CTPS1 CTPS2 CTR9 CWC27 CWF19L1 CYB5R2 CYRIB DAP3 DAZAP1 DBN1 DBNL DBT DCAF7 DCPS DDI2 DDX19B DDX27 DDX46 DDX6 DERA DFFA DHPS DHTKD1 DLST DNAJB6 DNM1L DNMT3A DPF2 DPPA4 DRG2 DSP DTD1 DUT EBNA1BP2 EEF1B2 EIF2B1 EIF2B2 EIF3K EIF4H EIF6 ELAC2 EPN1 ERH ESD ESF1 EXOSC10 EXOSC3 EXOSC5 FABP3 FABP5 FAHD1 FAHD2A FAU FBLN1 FEN1 FIP1L1 FIS1 FKBP5 FLNB FNBP1L FSD1 FSTL1 FUBP1 FUBP3 GALE GALK1 GAR1 GART GATAD2A GATAD2B GCA GCSH GDI2 GEMIN5 GFPT2 GFUS GGCT GID8 GINS3 GLO1 GMPS GNB1 GNL3 GNPNAT1 GNS GOLPH3 GPD2 GPKOW GPX1 GPX4 GSKIP GSTZ1 GTF2I GTPBP1 GYG1 GYG2 HCFC1 HDAC1 HDGFL2 HDHD2 HK1 HK2 HMBS HMGB3 HMGN1 HNRNPF HNRNPH2 HNRNPK HNRNPL HNRNPR HNRNPU HNRNPUL1 HSD17B4 HSPA2 HSPA4 HYPK IGFBP2 ILF3 IMPA2 INTS3 IQGAP2 ISOC1 ISOC2 ITGA6 IVNS1ABP JPT1 JUP KDM1A KDM3B KHDRBS3 KHSRP KPNB1 KYAT1 LAMTOR1 LAMTOR2 LAMTOR5 LANCL1 LASP1 LGALS1 LIMA1 LIN28A LRWD1 LSM14A LSM14B LSM5 LYPLA2 MACROH2A2 MAGI1 MAK16 MAP2K6 MAPK14 MATR3 MCM3 MCM4 MDH1 METAP1 METTL1 MKI67 MORF4L1 MPI MRE11 MRFAP1 MRPL23 MRPL41 MRPS16 MRPS18B MRPS25 MRPS5 MRPS9 MSH2 MSH6 MTA2 MTAP MTCH2 MTPN MVD MYL6 MYL6B NAGLU NANS NAPA NAPRT NAXE NCBP1 NDRG3 NDUFA12 NDUFA5 NFYC NHP2 NIF3L1 NIFK NIP7 NLE1 NOB1 NOC4L NOL11 NOL9 NOLC1 NOP10 NOP16 NPC2 NT5DC1 NUCLEOLIN NUDCD1 NUDT21 NUMA1 NUP153 NUP35 NUP50 NXF1 NXN ORC2 OSBPL1A PA2G4 PAFAH1B2 PAICS PAIP1 PAK1 PANK4 PARK7 PARN PBRM1 PCBP2 PCCB PDCD4 PDCD5 PDK3 PDLIM1 PFAS PFKP PGK1 PGM2 PGM3 PIK3C2A PIN1 PIN4 PITPNB PLCB3 PLEC PLOD2 PMEL PNP PNPT1 PODXL POGZ POLD2 POLDIP3 POLE3 POP1 POU5F1 PPIE PPIF PPM1B PPM1G PPP1CC PPP3CA PPP4R2 PRDX2 PRIM1 PRPF31 PRPSAP2 PRRC1 PRXL2A PRXL2B PSIP1 PSMG1 PSPC1 PTBP1 PTBP2 PTBP3 PTGR2 PTMA PTPN11 PTPN12 PTRH2 PUF60 PUS7 PYCARD PYCR2 PYGB PYGL QDPR QTRT2 RAD21 RAD50 RAE1 RANBP1 RANBP3 RBBP5 RBM10 RBM25 RBP1 RBPMS2 RCC2 RCOR1 RCOR2 REXO2 RFC2 RIF1 RNASEH2A RNH1 RNPEP RNPS1 RPA2 RPL23 RPL27A RPL29 RPL30 RPLP2 RPS19 RPS5 RRBP1 RRM2B RRS1 S100A13 SAAL1 SAFB SALL2 SAP30BP SART1 SCP2 SDHA SEC13 SEC23A SEC23IP SELENOF SERBP1 SERPINB6 SF3A3 SF3B2 SF3B5 SFRP1 SFRP2 SFXN1 SGTA SH3BGRL SHMT1 SIN3A SLC25A4 SLTM SMAP1 SMARCB1 SMC2 SMC3 SMNDC1 SNRNP70 SNRPB2 SNRPC SNX6 SON SORD SPIN1 SRI SRM SRP14 SRRM2 SRSF2 SRSF5 SSRP1 SSU72 STRBP SUCLG1 SUGP2 SYMPK TAF10 TAGLN2 TATDN1 TEX10 TFIP11 THOC3 THY1 THYN1 TIA1 TIMM13 TIMM8A TJP1 TMED9 TMPO TOMM22 TOMM34 TPR TRIM25 TRIM71 TRMT1 TRNT1 TSLIG3A TTC38 TTN TUBB8 TXNDC17 UBA2 UBA3 UBAP2 UBE2K UBE3A UBQLN4 UBXN7 UCHL3 UGDH UMPS USO1 USP24 USP28 USP48 UTP18 UTP3 VAC14 VBP1 VTA1 WTAP XRCC1 XRCC4 XRN2 XTBD1 YARS2 YBX1 YJU2 YTHDC2 YWHAB YWHAQ ZC3H15 ZCCHC8 ZMYM2 ZMYM3 ZMYND8 ZNF207 ZNF281 ZNF326

Column: 41598_2018_22384_MOESM4_ESM.xlsx-All_proteins_NPCs-Unnamed_29
Caption: proteins specifically in hESCs, we performed co-immunoprecipitation experiments from NPCs and neurons. Among the 6**3**  Dataset 3
Genes (602): ABCF1 ACIN1 ACOT7 ACTB ACTG1 ACTL6A ACTN4 ACTR1A ACTR2 ACTR3 ADD1 ADD2 ADNP ADNP2 ADRM1 AGRN AGTPBP1 AKAP17A ALDOA ALYREF ANKRD11 AP3B1 AP3D1 AP3S1 ARGLU1 ARHGEF2 ARID2 ARID3B ARID4B ARL6IP4 ARMCX2 ATAD3A ATP2A2 ATP5F1A ATP5F1B ATP5PO BBX BCLAF1 BICRA BPTF BRD7 BRD9 BRMS1L BTBD10 BUD13 BYSL C11orf98 C1QBP C1orf35 CAAP1 CACTIN CALD1 CALR CAND1 CANX CAPRIN1 CAPZA1 CBX3 CBX5 CCAR1 CCDC124 CCDC86 CCN1 CCNL1 CCT3 CCT6A CD2BP2 CDC40 CDC5L CDC73 CDK12 CEBPZ CENPV CEP170 CFAP20 CFL1 CHCHD3 CHCHD6 CHD1L CHD4 CHD6 CHD7 CHERP CHTOP CIRSR CKAP2 CKAP4 CLTC COPA CORO1C CPS1 CPSF1 CPSF2 CPSF3 CPSF4 CPSF6 CSE1L CSNK2A2 CSRP2 CTR9 CWC15 CWC22 CWC25 CWF19L2 DBN1 DBNL DBT DCTN2 DCTN3 DCTN4 DDX17 DDX18 DDX21 DDX23 DDX27 DDX41 DDX46 DDX5 DDX50 DDX52 DDX54 DEK DHX15 DHX35 DHX8 DHX9 DKC1 DLAT DLST DNAJC9 DPYSL2 DSG1 DSP DUT DYNC1H1 DYNC2I1 DZIP3 EEF1B2 EEF1D EEF1G EEF2 EIF3A EIF3B EIF3J EIF4A1 EIF4A3 EIF4B EIF5A EIF5B ELOF1 ENO1 ENY2 ERH EXOC1 EXOC5 EXOC6 FARP1 FASN FAU FBL FGF8 FIP1L1 FLII FLNA FLOT1 FTSJ3 FXR1 FYTTD1 GANAB GAPDH GATAD2A GATAD2B GNL2 GPATCH1 GPATCH4 GPATCH8 GSK3B GTPBP4 H1-0 H1-1 H1-10 H1-2 H1-3 H1-4 H1-5 H2BC21 H4C1 HBS1L HDAC1 HDGFL3 HECTD1 HMGA1 HMGN2 HMGN4 HNRNPA0 HNRNPA2B1 HNRNPA3 HNRNPAB HNRNPC HNRNPD HNRNPH1 HNRNPK HNRNPL HNRNPM HNRNPR HNRNPU HNRNPUL1 HP1BP3 HSP90AA1 HSP90AB1 HSP90B1 HSPA5 HSPA8 HSPA9 HSPD1 HTATSF1 HYOU1 IGF2BP1 IGF2BP3 IK ILF2 ILF3 IMMT INO80 JUP KARS1 KDM5A KGD4 KHDRBS1 KHSRP KNOP1 KPNA2 KPRP KRT18 KTN1 LARP1 LARP4 LBR LDHA LDHB LEO1 LGALS1 LIN28A LIN28B LMNB1 LRRFIP2 LTV1 LUC7L LUC7L2 LUC7L3 LYAR MAGED2 MAP1A MAP1B MAP2 MAP7D1 MARCKSL1 MATR3 MBD3 MCM3 MCM4 MCM5 MCM6 MCM7 MCMBP MED1 MED13L MED14 MED26 MED31 MED4 MED6 MFAP1 MKI67 MPHOSPH8 MTA1 MTA2 MTDH MYBBP1A MYH10 MYH14 MYH9 MYL6 MYL6B MYO18A MYO1B MYO1C MYO1D MYO5A MYO6 NASP NAT10 NAV1 NCBP3 NES NHP2 NKAPD1 NOC3L NOLC1 NONO NOP56 NOP58 NOS1AP NPM1 NRBF2 NUCLEOLIN NUDT21 NUMA1 NUP107 NUSAP1 OGDH OGFR OPA1 P4HB PA2G4 PACSIN1 PAF1 PAICS PALLD PARP1 PAXBP1 PBRM1 PCBP1 PCM1 PDHA1 PDHB PDHX PDIA3 PDIA6 PGAM5 PGK1 PHB1 PHB2 PHF10 PHF2 PHF6 PHGDH PHRF1 PIK3R4 PIN1 PKM PLEC PNISR PNN POLDIP3 POLR1C POLR1E POLR1G PON3 PPIA PPIG PPIL4 PPM1G PRDX1 PRDX2 PRDX6 PRKDC PRMT5 PRP4K PRPF3 PRPF38A PRPF38B PRPF40A PRPF6 PRPF8 PRRC2A PRRC2C PSIP1 PSMD3 PTBP1 PUF60 PYM1 RAB11FIP1 RABL6 RACK1 RALY RAN RBBP4 RBBP6 RBBP7 RBM14 RBM17 RBM22 RBM25 RBM39 RBM4 RBMX RCC2 REPS1 RIOK1 RNF181 RP9 RPL10 RPL10A RPL11 RPL12 RPL13 RPL14 RPL15 RPL18 RPL18A RPL19 RPL21 RPL22 RPL23 RPL23A RPL24 RPL26 RPL26L1 RPL27 RPL27A RPL28 RPL29 RPL3 RPL30 RPL31 RPL32 RPL34 RPL35 RPL35A RPL36 RPL36AL RPL37A RPL4 RPL5 RPL6 RPL7 RPL7A RPL8 RPL9 RPLP2 RPN1 RPS11 RPS12 RPS13 RPS14 RPS15 RPS15A RPS17 RPS18 RPS2 RPS20 RPS23 RPS24 RPS25 RPS27A RPS3 RPS3A RPS4X RPS5 RPS6 RPS7 RPS8 RPS9 RPSA RRBP1 RRP12 RRP1B RSBN1 RSBN1L RSL1D1 RSRC1 RSRC2 RTF1 RUVBL2 S100A6 SAFB SALL2 SAMM50 SAP130 SAP18 SAP30BP SARNP SART1 SCAF1 SCAF8 SERBP1 SERPINH1 SF3A1 SF3A2 SF3A3 SF3B1 SF3B2 SFPQ SFSWAP SIN3A SLC25A3 SLC25A5 SLC2A1 SLC3A2 SLTM SLU7 SMARCA4 SMARCA5 SMARCB1 SMARCC1 SMARCC2 SMC1A SMCHD1 SNIP1 SNRNP200 SNRNP27 SNRNP40 SNRNP70 SNRPA SNRPD2 SNW1 SON SPTBN1 SREK1 SRP14 SRP68 SRP72 SRPK1 SRPK2 SRRM1 SRRM2 SRSF1 SRSF11 SRSF3 SRSF4 SRSF6 SSRP1 STAU1 STEEP1 SUPT16H SURF6 TACC2 TAF1 TAF10 TAF15 TAF2 TAF3 TAF4 TAF5 TAF6 TAF8 TARDBP TBC1D10B TCOF1 TCP1 TFIP11 THOC1 THOC2 THOC7 THRAP3 TJP1 TKT TLE4 TMOD3 TMPO TOP1 TP53BP1 TPI1 TPM1 TPM3 TPM4 TRA2B TRIM28 TRIM71 TUBB TUBB2B TUBB4B TUFM TWF1 U2AF2 U2SURP USP42 VANGL2 VARS1 VDAC2 VIM VIPAS39 VPS33B WDHD1 WDR33 WDR82 WRNIP1 WTAP XRCC5 XRCC6 XRN2 YBX1 YTHDC1 YWHAQ YWHAZ ZC3H11A ZC3H13 ZC3H14 ZC3H4 ZC3H6 ZCCHC17 ZCCHC8 ZFR ZMYM2 ZMYM4 ZMYND8 ZNF219 ZNF326 ZNF48 ZNF512 ZNF532

Column: 41598_2018_22384_MOESM4_ESM.xlsx-Significant_interactors_in_NPCs-Unnamed_29
Caption: proteins specifically in hESCs, we performed co-immunoprecipitation experiments from NPCs and neurons. Among the 6**3**  Dataset 3
Genes (72): ACTL6A ADNP2 AGTPBP1 ANKRD11 ARID3B ARL6IP4 BICRA BPTF BTBD10 C11orf98 CCDC86 CEP170 CHD1L CKAP2 COPA DBT DDX18 DDX27 DDX52 DLAT DNAJC9 DSG1 EXOC5 EXOC6 GSK3B HBS1L HDAC1 HDGFL3 HECTD1 INO80 JUP KPRP LARP4 LMNB1 LUC7L MAP2 MARCKSL1 MBD3 MED1 MED14 MED31 MED4 MED6 NAV1 NES NKAPD1 NRBF2 PA2G4 PDHA1 PDHB PDHX PHF6 PHRF1 PIK3R4 POLDIP3 PPM1G PRPF3 RCC2 RPS17 RSBN1 RSRC1 SAP130 SCAF8 SIN3A SMARCA5 SNRNP40 TACC2 TAF15 TBC1D10B TCOF1 XRCC6 ZC3H4

Column: 41598_2018_22384_MOESM4_ESM.xlsx-Common_interactors_hESC_and_NPC-Common_interactors_in_hESCs_and_NPCs
Caption: proteins specifically in hESCs, we performed co-immunoprecipitation experiments from NPCs and neurons. Among the 6**3**  Dataset 3
Genes (25): AGTPBP1 ANKRD11 ARID3B BTBD10 CEP170 CKAP2 COPA DBT DLAT EXOC5 GSK3B HBS1L HECTD1 LARP4 MED14 MED6 NRBF2 PDHA1 PDHB PDHX PIK3R4 POLDIP3 SAP130 SIN3A TACC2

Column: 41598_2018_22384_MOESM4_ESM.xlsx-All_proteins_Neurons-Unnamed_32
Caption: proteins specifically in hESCs, we performed co-immunoprecipitation experiments from NPCs and neurons. Among the 6**3**  Dataset 3
Genes (495): ABCF1 ACIN1 ACOT7 ACTB ACTG1 ACTL6B ACTR1A ACTR2 ACTR3 ADD1 ADD2 ADNP ADRM1 AGRN AGTPBP1 AKAP17A ALDOA ALYREF ANK2 ANK3 ANKRD11 AP3B2 AP3D1 AP3S1 ARG1 ARGLU1 ARL6IP4 ARMCX4 ATAT1 ATP1A3 ATP2B4 ATP5F1A ATP5F1B BCLAF1 BOD1L1 BPTF BRD4 BSN BTBD10 BTF3L4 BUD13 CAMKV CAND1 CAPZA1 CBX3 CBX5 CCAR1 CCDC124 CCT2 CCT3 CCT4 CCT5 CCT6A CCT7 CCT8 CD2BP2 CDC73 CDK12 CENPV CEP170 CFAP20 CFL1 CHCHD3 CHCHD6 CHD3 CHD4 CHD5 CHERP CKB CLTC CORO1C CPSF1 CPSF2 CPSF4 CPSF6 CRIP2 CRMP1 CSE1L CSNK1E CTR9 CWF19L2 CYLD DACT3 DBN1 DBNL DCD DCLK1 DCTN2 DCX DDX17 DDX23 DDX41 DDX46 DDX5 DHX8 DHX9 DKC1 DLAT DLST DPYSL2 DPYSL3 DPYSL4 DPYSL5 DYNC1H1 EEF1B2 EEF1D EEF1G EEF2 EFTUD2 EIF3J EIF4B EIF5B ELOA ENO2 ENY2 EPB41 EPB41L1 EPB41L3 EPRS1 ERH EXOC1 EXOC5 FARP1 FASN FAU FBL FIP1L1 FLNA FRY FSCN1 FYTTD1 GANAB GAP43 GAPDH GATAD2A GATAD2B GDI1 GNAI2 GNAO1 GNB1 GPATCH1 GPC2 GPM6B GPRIN1 GSK3B H1-0 H1-10 H1-2 H1-3 H1-4 H1-5 H2BC21 H4C1 HDAC2 HDGFL3 HECTD1 HMGA1 HMGN2 HMGN4 HNRNPA0 HNRNPA2B1 HNRNPA3 HNRNPC HNRNPD HNRNPK HNRNPL HNRNPM HNRNPR HNRNPU HP1BP3 HSP90AA1 HSP90AB1 HSP90B1 HSPA5 HSPA8 HSPA9 HSPD1 HSPH1 HYOU1 IGF2BP1 ILF3 IMMT INA JUP KDM5A KGD4 KHDRBS1 KHSRP KIF2A KLC1 KPRP KTN1 LAMC1 LARP4 LASP1 LEO1 LRRC47 LRRFIP2 LTV1 LUC7L LUC7L2 LUC7L3 MAP1A MAP1B MAP1LC3A MAP2 MAP4 MAP4K4 MAP6 MAP7D1 MAPT MATR3 MBD3 MECP2 MED1 MED26 MFAP1 MORF4L2 MPHOSPH8 MPRIP MRPL48 MRPL55 MTA1 MTA2 MTDH MYEF2 MYH10 MYH9 MYL6 MYL6B MYO18A MYO5A MYO6 NACAD NAT10 NAV1 NBEA NEFL NEFM NEMF NES NHP2 NID1 NKAPD1 NOLC1 NONO NOP56 NOP58 NPM1 NUCKS1 NUCLEOLIN NUDT21 NUMA1 OGDH OPA1 PAF1 PAFAH1B3 PARP1 PAXBP1 PCBP1 PCDHA6 PCLO PDCD6IP PDHA1 PDHB PDHX PDS5B PEG10 PFN2 PGAM1 PGAM5 PGK1 PHB1 PHB2 PHF2 PHF6 PHRF1 PIN1 PIP4K2B PKM PLPPR3 PNISR PNN POLDIP3 POLR1E PPFIA2 PPIA PPIG PPIL4 PPM1G PPP1R9A PPP1R9B PPP2R1A PRDX1 PRDX2 PRKAR2A PRMT5 PRP4K PRPF38A PRPF40A PRPF6 PRPF8 PSIP1 PUF60 PYM1 RAB11FIP1 RAB35 RABL6 RALY RAN RARS1 RBBP4 RBBP6 RBBP7 RBM17 RBM25 RBM39 RBMX RBMXL1 REPS1 RHOA RHOB RIOK1 RNF181 RPL10A RPL11 RPL12 RPL13 RPL14 RPL15 RPL18 RPL18A RPL19 RPL21 RPL22 RPL23A RPL24 RPL26 RPL27A RPL28 RPL29 RPL3 RPL30 RPL31 RPL32 RPL34 RPL4 RPL6 RPL7 RPL7A RPL8 RPN1 RPS11 RPS13 RPS14 RPS15 RPS15A RPS18 RPS2 RPS20 RPS23 RPS24 RPS25 RPS27A RPS3 RPS3A RPS4X RPS6 RPS7 RPS8 RPS9 RRBP1 RSBN1 RSRC1 RSRC2 RTN4 RUFY3 SAFB SAMM50 SAP130 SAP30BP SARNP SART1 SCAF1 SCAF4 SCAF8 SDCBP SESTD1 SF3A1 SF3A3 SF3B1 SF3B2 SFSWAP SIN3A SLC25A5 SLTM SMARCA4 SMARCA5 SMARCC2 SNIP1 SNPH SNRNP200 SNRNP27 SNRNP70 SNRPA SNRPD2 SNU13 SNW1 SON SPTAN1 SPTBN1 SREK1 SRP14 SRP68 SRP72 SRP9 SRPK2 SRRM1 SRRM2 SRRM4 SRSF1 SRSF11 SRSF3 SRSF4 SRSF6 STAU1 STAU2 STMN1 STXBP1 SUGP2 SUPT16H SYNM TACC2 TAF1 TBC1D10B TBCB TCOF1 TCP1 TFIP11 THOC2 THRAP3 TMOD2 TOP1 TP53BP1 TPI1 TPM1 TPM3 TPM4 TRA2B TRIM28 TTYH3 TUBB TUBB2A TUBB2B TUBB3 TUBB4A TUBB4B TUFM TWF1 U2AF2 U2SURP UBA1 UCHL1 VAPA VAPB VARS1 VAT1 VCP VDAC2 VGF VIM VIPAS39 VPS33B WBP11 WDR1 WDR33 WDR82 WRNIP1 WTAP YBX1 YWHAG YWHAH YWHAQ YWHAZ ZC2HC1A ZC3H14 ZC3H4 ZC3H6 ZCCHC17 ZFR ZMYND8 ZNF326 ZNF512 ZNF512B ZNF532

Column: 41598_2018_22384_MOESM4_ESM.xlsx-Significant_interactors_Neurons-Unnamed_32
Caption: proteins specifically in hESCs, we performed co-immunoprecipitation experiments from NPCs and neurons. Among the 6**3**  Dataset 3
Genes (65): AGTPBP1 AP3D1 AP3S1 BTBD10 CEP170 CPSF1 CPSF4 CSNK1E CWF19L2 DACT3 DCD DLAT EXOC5 FIP1L1 FRY GPATCH1 GSK3B HECTD1 HMGA1 KDM5A KIF2A LRRC47 LUC7L MAP1A MAP1LC3A MED26 MORF4L2 NAT10 NAV1 NBEA NEMF NKAPD1 OPA1 PDHA1 PDHB PDHX PHRF1 PIP4K2B PNISR POLDIP3 PPM1G RAB11FIP1 RABL6 RBBP7 RBM25 RPL23A RSRC1 SAP130 SART1 SFSWAP SIN3A SMARCA4 SMARCA5 SNPH SNRPA SRRM1 SRRM2 SRSF11 TACC2 TCOF1 TFIP11 U2AF2 U2SURP WDR33 ZC3H4

Column: 41598_2018_22384_MOESM4_ESM.xlsx-Common_interact_hESC_and_Neu-Common_interactors_in_hESCs_and_neurons
Caption: proteins specifically in hESCs, we performed co-immunoprecipitation experiments from NPCs and neurons. Among the 6**3**  Dataset 3
Genes (18): AGTPBP1 BTBD10 CEP170 CPSF4 DLAT EXOC5 GPATCH1 GSK3B HECTD1 PDHA1 PDHB PDHX POLDIP3 SAP130 SFSWAP SIN3A TACC2 U2SURP

Column: 41598_2018_22384_MOESM4_ESM.xlsx-Specific_hESC_interactors-Interactors_of_HECTD1_only_identified_in_hESCs
Caption: proteins specifically in hESCs, we performed co-immunoprecipitation experiments from NPCs and neurons. Among the 6**3**  Dataset 3
Genes (33): AP3S2 ATP5F1C AURKB BIRC6 BZW1 CCNK CDH1 CPSF2 CTNNB1 DDX41 DLD DPY30 EHD4 EPRS1 GLYR1 IPO7 LRRFIP1 MED19 MLEC NUP93 PAXBP1 PPIL4 PRPF38B PRPF40A RBM39 SNRNP27 SRGAP2 SRPK2 THOC6 TUBB8 WDR83 ZCCHC17 ZNF622

Column: 41598_2018_22384_MOESM13_ESM.xlsx-UBR7_KD_significant-Unnamed_23
Caption: for UBR7, UBE3A and RNF181 and analysed their proteome by quantitative proteomics (Supplementary Data **12**)  Dataset 12
Genes (473): ABHD10 ABI2 ACADM ACADSB ACBD6 ACO2 ACP2 ACTG1 ACTR5 ADSS2 AFG2A AGO1 AGRN AK4 AKR7A2 ALDH2 ALDH5A1 ALDOC ANKHD1 ANLN ANP32B AP3S2 APLF APP APRT ARHGEF18 ARHGEF2 ARL3 ARL6IP4 ARMCX1 ARMCX2 ARPC1B AS3MT ASRGL1 ATM ATP1B1 ATP5F1C ATP5IF1 ATP5MG ATP6V0C BABAM1 BABAM2 BAX BAZ1B BCAS2 BCL2L12 BDH1 BIN1 BLOC1S1 BLOC1S4 BSG BST2 C19orf53 C1QBP C1orf35 C2CD5 CASC3 CBFB CCDC134 CCDC86 CCDC9 CD9 CDC26 CDK11B CDK16 CDK2AP1 CENPM CEP350 CHD1L CHML CHTF8 CISD2 CKAP2 CKB CKS2 CLIC1 CLPP CNIH4 CNOT7 CNOT8 CNPY4 COL18A1 COL4A2 CORO7 COX4I1 CPT2 CTNNA1 CTPS2 CWC27 DAXX DCTD DDR1 DERA DMAC2L DNAJB11 DNPEP DSCC1 DUS2 EBP EEF2 EEF2K EFHD1 EIF1 EIF2B2 EIF2S1 EIF3G EIF4EBP2 EIF6 ELMO2 ELOB ELOC EP300 ERC1 ERCC2 ERF ETF1 EXOSC7 FABP5 FADS2 FAM3C FAM50A FANCI FASTKD4 FDFT1 FDXR FGF2 FIS1 FKBP1A FMR1 FN3KRP FREM2 FTH1 GAA GABARAPL2 GABRB3 GATD1 GCA GET3 GET4 GGPS1 GJA1 GLE1 GLOD4 GLYR1 GMEB1 GNB4 GNL1 GNL2 GORASP2 GRK2 GRPEL2 GSTM2 GSTZ1 GYG1 GYG2 H4C1 HACD3 HAUS2 HAUS5 HDAC7 HDGFL3 HDHD2 HEXIM1 HIBADH HM13 HMGN1 HMGN2 HMGN4 HNRNPK HP1BP3 HSD17B12 HSPA9 HSPB1 HSPG2 IDH2 IDH3A IFT27 IGFBP2 IGSF8 IK INTS14 IPO11 IPO9 IQGAP2 IRF2BPL ISG15 ITGA6 ITGB1 KCTD15 KEAP1 KIF18B KPNA6 KYAT3 LAMA1 LAMB1 LAMC1 LAMP1 LAMTOR3 LGALS1 LGALS3BP LGMN LIMD2 LIPA LLPH LRPAP1 LRPPRC LRRC20 LRRC40 LSM12 LSM3 LYPLA2 MAEA MAP2K6 MAP4 MAPK9 MARCKSL1 MAT2A MCFD2 MED11 MED29 MED9 METAP2 METTL1 MEX3A MGMT MIF MMS19 MOB1A MOGS MPHOSPH6 MPI MPP2 MRPL17 MRPL22 MRPS18B MRPS5 MRPS9 MRTFB MYCBP MYO1C NAA20 NAA30 NAA50 NAF1 NAV2 NAXE NCOA5 NDE1 NDUFAB1 NDUFAF7 NDUFV1 NID1 NID2 NIPBL NIPSNAP1 NOL6 NOLC1 NOP16 NOP53 NOP56 NOS1AP NOSIP NOVA2 NQO2 NUCB1 NUDT16L1 NUDT21 NUMB NUP107 NUP210 OGDH OXCT1 OXSR1 P3H1 PAK1IP1 PBDC1 PCLO PDAP1 PDCD2L PDCD4 PDK3 PEPD PES1 PFKL PFN2 PGK1 PGLS PGP PHACTR4 PHB1 PHGDH PHIP PICALM PIGS PIK3C3 PLA2G15 PLOD2 PLS1 POFUT1 POFUT2 POLD3 POLDIP3 POLE2 POLR2I POLR2K PPIE PPIL4 PPP4R1 PPP6R2 PPT1 PRCC PRDX5 PRIM1 PRKCI PRPF8 PRPS2 PSAP PTMA PTPRA PYCARD PYCR1 PYGL RAB11FIP1 RAB1B RAB21 RAB3D RABEP2 RABEPK RABGGTA RABL6 RAD1 RBM12B RBM15B RBM22 RBM27 RBM39 RBM7 RBM8A RCHY1 RHEB RHOT2 RIF1 RMP64 RNF138 RPF1 RPF2 RPL17 RPL21 RPL22L1 RPL27A RPLP2 RPN2 RPRD1A RPS10 RPS6KB1 RPS8 RPUSD2 RSU1 S100A13 S100A16 SACM1L SALL2 SCAF8 SDC4 SDF2L1 SDHA SDHB SEC24A SEC63 SELENBP1 SEMA4B SEPHS1 SF3A1 SGTA SH3BGRL SHOC2 SHTN1 SLC25A6 SLC38A2 SLC6A6 SMAP1 SNAP23 SNAPIN SNRPA SNRPB2 SNX15 SNX5 SNX6 SNX7 SNX9 SORBS2 SPARC SPATS2L SRGAP2 SRP54 SRPK2 SRSF5 SRSF6 SSU72 STMN1 SUDS3 SUMF2 SUMO2 SUMO3 SUPV3L1 SYAP1 TACO1 TAGLN2 TAOK1 TCOF1 TECPR2 TERF2 TF TGS1 TIGAR TIMM44 TLE3 TM9SF3 TMA16 TMED7 TMEM43 TMPO TPD52L2 TPI1 TPM1 TRAPPC8 TRIM56 TRIM71 TRIP13 TSTD1 TXNDC5 UBL4A UBQLN4 UBR7 UBTF UCHL5 UFM1 UQCRC2 UQCRH URM1 USP11 USP13 UTP3 VASP VDAC2 VDAC3 VIM VKORC1L1 VPS13C VPS37A VSNL1 VWA5A WDFY1 WDR5 WRN XRCC1 XRCC6 YAP1 YES1 YTHDC2 ZFAND6 ZFR ZHX2 ZMAT2 ZMIZ1 ZNF207 ZNF217 ZNF281 ZNF423 ZNF451 ZPR1 ZRANB2 ZYX
